Paper: PMC9672598
Source: Rummagene, which extracts columns of genes from supplementary tables. Genes are given as human symbols even where the study used another organism, and not in the table's order.

Column: 41598_2022_Article_23300.nxml--Entry_name
Caption: trypsin-digested sample, allowing direct comparison of the amounts of each protein between samples (Table **2**)  Eleven blood proteins were measured using SISCAPA immuno-affinity enrichment mass spectrometryOMR1ALBCST3CRPHBA1, HBA2HPIGF1LBPMBL2MPOSAA1
Genes (8): SAA1, MRS2, LBP, MBL2, IGF1, ORM1, CRP, SCN2A

Column: 41598_2022_Article_23300.nxml--Gene_name
Genes (9): HP, IGF1, CST3, ALB, MPO, CRP, LBP, MBL2, SAA1

Column: 41598_2022_23300_MOESM2_ESM.xlsx-PPI-symbol1
Caption: Supplementary Information 2
Genes (287): WDR91, LAMA5, APOH, YWHAZ, ITGB2, PTH, TTR, BMP10, F8, GRAP2, GOT1, TF, QSOX1, PRSS23, INS, TNFSF8, PLAU, KRT14, MBL2, MB, C1R, GDF11, PGLS, HBB, RAD21, PDZD2, PSMD14, HLA-B, COL2A1, SAA1, EEF2K, BCL10, TP73, ASGR1, CRP, MPO, E2F3, ADAMTS4, C7, PRKN, HBD, ORM1, CTSD, TG, PTPRC, PRL, AGRN, B4GALT3, SETD1A, NPHS1, ABL1, FTH1, LALBA, APOL1, F2, HOXA3, KLK10, C4A, FN1, MCF2L, C5, C6, KNG1, MASP2, ARPC3, MKI67, AMBP, CFB, RNF113A, ABCB11, FGF10, C3, NCOR1, COL4A1, JAK2, IGF2, HLA-DPA1, HBG2, CSF2, HBG1, IGF1, COL1A1, COL4A2, C1S, BPI, CFD, MDM4, PSMA3, IGF2BP3, NDC80, IFNA16, ADAMTS3, DOK2, LTF, CIDEA, MMP20, LDB3, PDPK1, PFDN1, C8B, CST7, FCGR1A, FCN1, HBA2, GJA1, EED, CYB5R3, RTL8C, HSPA8, TRAPPC2, CNOT1, PTEN, ACTG1, SNAI1, FOXA1, SERPINA1, NPTXR, NRP1, WASL, ABCA1, BMAL1, SPINT1, ALB, APOA1, H2BC11, CRYAB, TNKS, SPINK7, ESR1, NCK2, ITM2A, PITX3, CCN6, OBSL1, CBFA2T2, NPHP1, A2M, SLC4A1, FGG, TIMP1, MED6, BIRC5, CTSB, NAP1L1, GYPA, CLU, CRYAA, TNFSF11, APOC1, ERBB3, LATS1, GIPC1, HS6ST1, NOS3, NXPH2, LAT, CRTAM, PIK3C2G, KRT34, ZNF292, PLXNB1, MYC, FCGRT, PDGFA, HSPA1A, VCAM1, AHSG, HPX, APOE, GLUD1, RGS14, HBE1, B4GALT5, CTNND1, CST3, PGLYRP1, CILP, INPPL1, CUBN, GADD45G, STC2, APOB, SERPINC1, HSPB1, DNAJA1, PIK3CD, APP, RBP4, GIGYF1, HBZ, TLL1, CYP2A6, FGA, CCN1, IL6, CAT, MSTN, UBC, NCAN, EGF, ATRN, APCS, TLR3, IFNB1, EGFR, SH3BP5, CCN5, GSTT1, NOS1AP, SPP1, S100A8, PIK3C2B, APOC2, GABARAP, UBE4B, PLAT, LY75, NR3C1, CP, CD14, FCER2, LBP, NR2C2, C9, HP, CPM, RIPK2, USH2A, PRSS38, TBL1X, REN, PRDX2, CFH, PLG, NR5A2, CCN4, DLST, INSR, HEXIM1, GADD45B, TLR2, ABCC3, FCGR3B, SOCS1, SMAD6, TCF21, PTPN6, SOCS2, PXDNL, EREG, ACTB, FCN3, AGA, TMPRSS11D, TNF, FGB, APOC3, C4BPA, TLR4, SOD1, MID1, ITGA4, KRT1, ONECUT2, CD74, PIK3C2A, SORBS3, CDC45, APOA2, ATF2, GBP2, KRT6A, KLK8, HBQ1, LAMTOR5, NOTCH2NLC, KRAS, ELANE, CA11, SYNCRIP, ADAM12, AGT, GH1, CES2, TMPRSS2, HRG, ECM2

Column: 41598_2022_23300_MOESM2_ESM.xlsx-PPI-symbol2
Caption: Supplementary Information 2
Genes (977): TPSAB1, IGF2BP2, SFTPA2, ZDHHC18, SMAD3, ZNF232, FANCD2, USP37, ITCH, DCN, PHLDA1, DGKG, BBC3, RIPK1, PXDN, TANK, RNF113B, GJC2, MICB, NPTX1, MACROD1, VSIG4, CTSS, NCBP1, DDB1, TMEM37, HSPB1, OLR1, CCDC82, MYLK3, IL12A, KRT1, MMP14, MAPK3, CRYAA, C4A, TRAF1, IGF2BP1, GLI2, KCNMA1, IL12B, PSMA3, TTR, KRT20, FCGR2A, SLC2A14, HPX, SERPINH1, PF4V1, GJA1, VAV1, PARVA, PAPPA, MRRF, IGFBP1, COL5A3, PSEN2, GATA6, INSR, APOC2, LPA, EYA1, RAB5C, HBA2, PDX1, CSTA, SPHK1, SFTPD, H2AC15, CRB1, MCRIP2, PDE4B, NGFR, CFP, MED4, PPARD, MMP11, MS4A3, PCED1B, CFD, MAPK1, IL6R, TRA2A, EP300, CIITA, IL33R, RPS6KB2, NLGN4X, C8G, KLK12, ELAVL1, IPO4, APCDD1, SQSTM1, RNASE3, HBB, CEP250, MESD, YWHAG, ICE2, KLK4, MBNL1, COLGALT1, UBQLN2, MANSC1, MAP1LC3B, CCL17, ALDH16A1, SAA4, STRBP, ITSN1, FCGR2C, CEACAM8, CSH2, H2AZ1, FYN, PPARA, APOA1, SHOC2, SAA1, TK1, GARIN5B, CSRP3, NOX4, CYLD, REG3G, CTSD, PAN2, MMP9, DICER1, MASP1, CSTB, EXOSC9, SERPINC1, FBXO2, IGFBP6, SPG7, CD93, THBS1, SLC9A8, PRKD2, HNRNPK, MAP2K5, SERPIND1, TMPRSS11E, CCR5, NFKB2, UBR3, CD79A, CFH, MBL2, A2M, CHIA, IGFBP3, RPL23, AR, TNFRSF14, AMBP, PDF, CTSK, UGT2A3, CANX, CRP, COL4A6, ADAMTS9, NGF, BANP, CD3E, VCAN, NANOG, OGN, PIK3R3, CST5, GSN, HCLS1, PCLAF, REL, STAT5B, ERGIC3, WDTC1, AKT2, C1QA, TGFB3, RC3H1, UBE3C, TPSB2, GSK3B, CABLES1, PCBP2, AKT1, HEPACAM, VEGFA, MMP16, FOXA2, NLGN3, KNG1, HNRNPL, MPO, IGL, CDK15, ITGA2, NID1, PRSS53, E2F1, GP6, CES5A, CDX2, APOE, DNASE1, PIK3CB, WFDC8, LAMC1, SETSIP, IGFBP7, THOC1, TMPRSS15, CEBPA, HTRA1, KRT9, PLB1, SCN5A, NF2, ZFP36L1, SCAF1, FUS, TMPRSS11B, CPS1, KAZALD1, PTPN3, CELA3B, DAXX, LIF, RPS21, LCK, PELP1, IGF2R, HOXA13, COL18A1, OR2T6, TPSG1, FRMD1, MFAP2, CALR, PLAT, H2AC20, RPL26L1, ASPM, DNAJA3, ADRA2A, OR8D2, AGTR2, TMPRSS11A, MNDA, SNX27, B4GALT7, RELA, CCL5, SELE, STAT5A, LBP, RAD23A, SIGLEC1, LAMB1, GPS2, FXN, CCN3, HSPA5, KRT10, LCN2, ENKD1, FAM91A1, DNAJC5, CADM1, ZXDB, ATP7A, ZDHHC23, CYGB, SORBS1, IGFALS, KLRK1, MDM2, HPN, FBXO25, CEBPB, C5, MAPT, PTPRS, PLG, F13B, DDX19B, PCDH1, HERPUD1, C8B, ESS2, BAG1, F10, GABARAPL2, COL5A1, PROC, VEGFC, FPR1, VKORC1, PRKCZ, LPO, MYBPH, CRYBB3, CST4, BAG6, CELA2B, ADRA1B, SFTPA1, PLAU, SHANK1, CLEC4A, CCN2, CEBPG, GYPB, GCN1, LUC7L2, CTSL, LRP8, CARD6, CHMP3, AP1M1, SORT1, FURIN, HIF1A, CSH1, IGF1R, HDAC2, CHKB, FBXO6, F9, PCBP1, MKRN3, IGFBPL1, SKI, C3, CCDC57, RAG1, DDC, KRT16, HK3, NR3C1, CARD10, LAMC3, NCOA2, TAB2, LRRK2, PROZ, CD8B, KLKB1, CHD3, CELA1, FHL2, UBE3A, CFB, NGB, CYP4A11, PHC3, ACR, TMPRSS11F, DCD, CNPY3, AHSP, ILK, HSD3B7, PRSS57, PRSS27, HTRA3, OVCH1, CACNA1I, KAT6A, PIK3CA, CNTNAP3, IRS2, RANBP2, AHSG, ASGR1, SGO2, MYL4, PCDHA3, RBBP6, TEDC2, CD163, TBPL1, TMPRSS13, CD22, THBD, ESR2, PAPPA2, PRSS50, IQCB1, CREBBP, PRDX4, KAT5, TTPAL, CROT, TNFAIP6, SHH, GC, CUL7, TMPRSS12, CDCP1, ESR1, QTRT2, GIPR, ZXDA, TDO2, FOXA3, TNP2, SPATA31A7, YWHAZ, PNKP, PROS1, ALDH2, HDAC6, NKX2-5, KLK13, FAS, CASP1, INSRR, OR3A2, HNF1A, GRB10, CD177, TP63, PSMD4, F11, SUMO1, S100A4, C1QB, RPL13A, MICA, UBE2G1, ITGB3, MRC1, EXT1, CHST3, TNC, CFHR1, ACAN, ITIH4, CLEC7A, FCGRT, PTGS1, RNASE2, ACKR1, RLF, NLGN4Y, INPP5D, CNTNAP2, C1RL, CLEC10A, CXCR2, TET2, ITGB5, PPP2R2B, PINX1, DERL1, NR1H4, TFPI2, APOA4, CAMP, ACTA1, APP, SYNE1, SP1, NOVA1, GAR1, NR0B1, CST3, DHX35, EIF4B, TNXB, SERPING1, MBD2, AMPD3, SERPINA1, PRSS2, TFPI, RASGRP4, NLGN1, ATXN1, TTN, AMELX, CES1, RAD23B, CFHR3, TIMP3, YBX1, DMP1, COL8A2, CORIN, PLXND1, HGFAC, PRSS12, SPTB, KRT6B, DCBLD1, REG3A, NUFIP1, C1S, RAB22A, ZNF558, SLC6A7, MOG, SVEP1, NKX3-1, IPCEF1, RNASE1, ALB, CARD8, SLAMF7, UBXN1, LYZ, FGA, CPPED1, OSM, MAPK8IP2, FKBP1A, SPARCL1, CEL, CLEC4F, SLC25A13, IGF1, GLI1, CLEC6A, ATM, HSD3B1, CLEC4M, FAM20C, OXA1L, IKZF1, SYNE2, PRSS58, CDC73, EXOC6, FCGR2B, C2, NDUFAF5, NR1H2, IGFBP5, NR2C2, RNF6, IL17A, NR0B2, PCBP4, FBXO32, IRF8, C8A, RANBP3, FGL1, BTC, NKX2-1, TGFB1, PRKCE, PLA2G2A, NXPE3, ITM2B, COL5A2, MAPK6, GP1BA, IGFBP4, SMAD4, IMMT, TSC1, ELANE, YWHAE, SPOCK3, GHRHR, CRIM1, CES4A, NLRC4, KAT14, NOD1, HSD17B10, PPP1R9B, CCDC8, CLEC4C, CST9L, KLK7, DCC, ATG16L1, ADAMTS18, GABBR1, GLYAT, FBN1, SOX9, MYLIP, CMA1, PLAG1, ITSN2, TSC22D1, TF, TLN2, CFHR5, CYP19A1, S100A7, NCSTN, NFKB1, UIMC1, FOXP3, GRB2, RNF123, PRSS36, AZU1, TFRC, CA8, EPX, P4HA1, TIMM13, PLAUR, MIA2, SNRNP70, ORM2, MAFB, KHSRP, HBEGF, EMILIN1, LRP1, GZMM, CD24, PRLR, MIS12, VTN, LMX1A, TEF, WTAP, SPI1, POU5F1, PLA2G4F, CTSG, ACADVL, RESF1, BMP1, LCAT, PRB3, FCAR, VMO1, LAMB2, FBXW7, THRAP3, KLK9, KLK15, AGA, KLK5, BST1, SOX4, PALB2, USP5, INVS, ATP6AP1, VIRMA, TIPARP, VLDLR, C4BPA, F12, MED20, ARHGEF6, KLK3, CSN1S1, VAV3, USP44, SELENOS, KITLG, ZXDC, PLA2R1, LEP, PCDHB16, PRSS21, C1QBP, TGM2, ARNT, NAB1, TCF7L2, CDON, F5, FOXJ3, PARVG, ASAP3, PTX4, HOXD13, SMOC1, COL7A1, IL10, CST1, KIAA1328, KLK11, PPP1CA, LAMA1, HSPA8, DHRS2, CLCF1, ALPL, MGAT4C, GZMA, FPR2, DEFA4, ST3GAL4, FGG, BPNT2, MVP, HBM, CDA, S100A12, IGFBP2, TFAP4, HHEX, TPO, H2BC9, ROBO1, PTS, PDZRN4, IL2, COL4A2, PYCR3, RNF115, COL4A4, PTEN, RELB, S100A10, GDF5, DMWD, FN1, GDPD1, APOC1, PRSS22, AP4E1, C4B_2, CHST12, HSD3B2, DUOX2, TNFRSF1A, CLEC4D, SSBP1, S100A9, SLC1A5, CSTL1, TMPRSS6, TMPRSS3, PRSS3, TICAM2, UBE2R2, IGSF8, SUMO2, DMD, ORM1, PIK3CG, SLTM, TREX2, CALCR, F3, TSC22D4, DMBT1, EPAS1, SLX4, CFI, CEBPD, PPP1R15B, IRF1, KLK14, HRG, C1QC, H1-1, CFHR4, SERPINE1, RXRA, SPAST, SERPINF2, CPB2, PPP1R9A, GATA5, DDX31, SMARCA4, FCGR1A, CD40LG, NR1H3, SRGN, RALBP1, SELP, TMPRSS4, MAD2L1, ADIPOQ, NAP1L1, BCAR1, IL6, PLTP, ARMC12, C1GALT1, ETF1, KLK2, SAMD14, PRSS1, COL3A1, CAMK2A, FRS2, SACS, COL12A1, CARD16, IGSF1, FOXM1, KRT40, HP, CCDC85B, ITGB2, KLK6, ST14, LGALS3, ST13, FUBP3, CST2, APOB, CTRL, CXCL12, SERPINA4, PRG2, FCGR3A, UBQLN1, PCBP3, PRSS8, RPL11, B2M, YAP1, CD209, APCS, IL23A, IDE, MTG1, COMMD10, KIAA0232, CEP44, SPNS1, ACE2, MB, HOXA5, CAMTA1, AKAP1, PLEK, GZMB, PARVB, TMPRSS9, GLP1R, ZUP1, ZNF598, COL4A3, JARID2, DCTN5, PGPEP1, LIMA1, NUMBL, HOXB13, PPBP, CTSB, MAP1LC3A, DBH, NKX3-2, RYR2, LY96, PITPNA, ACHE, NUP98, STK4, HNRNPA1, CLCA2, COL1A1, SLA2, HGF, CDC34, PEG3, GABARAPL1, FCN2, KRT31, FCER1A, ZFHX3, FADD, GZMH, M6PR, GSDMB, IGDCC4, S100A8, DPT, PZP, TNS3, BCL2, CCDC47, ARAP2, LHFPL6, ASGR2, PTGS2, RB1, TIAM1, ITIH1, F7, KRT13, CELA2A, BLVRB, FETUB, PAX7, SET, AGXT, PRSS33, METTL3, GLI3, SPDL1, FRMD7, GFAP, EPHA3, PTX3, PRSS54, CES3, FLNA, CEMIP2, DEDD2, CHD4, NLGN2, CNTF, PRDX1, PTK2, NRG1, TNFAIP3, PRTN3, HABP2, BOC, KLK1, IL7R, GRN, GBX2, TCN1, SIGIRR, TGFBI, LYN, FGB, IL1B, NCOA3, UPF3A, KRT17, METTL14, FUBP1, ATP7B, GZMK, DUOX1, S100P, LRP2, MMP2, TPSD1, KRT5, SETX, MST1, PON1, ITGAM, PAMR1, GMPPA, TRAPPC11, TMPRSS5, SAA2, NOD2, PRSS48, TCEANC, TGFB2, LMO2, SLC38A2, NDST2, GGCX, MSL2, CYP11B2, KLRG1, SHC1, PTGDS, COLEC12, P2RY6, CDH1, NPTX2, UCHL5, LY9, CTRC, BPI
